Gene lists read by software from the paper's tables and supplementary files (Rummagene). Names were converted to human gene symbols, whatever the organism studied; row order is not kept.

Genes (2070): CAPZA1 DCAF12 ERLIN1 ZNF586 MAGOH F2R USO1 RAP2B RPL10 ZFP90 TM9SF2 MEX3A STAG1 B3GNT5 HEATR1 IBTK MGAT2 SPRTN WDR75 SNX13 UFL1 CNOT6 JADE3 TXNDC16 BCAT1 SUB1 QKI DARS1 CARD8 ZGRF1 WWTR1 CCNK PKN2 UGDH L3HYPDH TRMT10C HSPE1 ERCC6L EIF4A3 YEATS4 SOX11 RPS12 CD46 MCMBP EMP1 MELK DDX20 PANK3 DNAJC2 CEBPG MRPL22 CCDC77 CCNG1 LDHA ORC3 CENPA COX11 RPL15 PSMA6 IFRD1 COX7C AMMECR1L ZNF177 SERBP1 VIRMA ZNF480 DENR DNAJB11 MAP4K5 ATG5 POC1A KDM3A UBE2D3 GON7 BAZ1A MRPL50 FAM76B TMCO1 ZNHIT3 RPS29 ZNF430 SMARCE1 STIL COPS5 UFM1 ZNF799 ZNF730 SGO2 NANP SQLE RSU1 CCNB2 SKIC3 USP1 ORMDL1 ADNP ZNF813 ITGAV ZNF10 ZNF195 SMAD4 GMNN UHRF2 LSM1 UTP6 KNTC1 ROCK1 MCL1 NUDT21 DEK ZNF714 CKAP2 RBM12 FASTKD1 NDC80 ERGIC2 MAPRE1 DHX15 RPS6KA3 UQCC4 SNTB1 MANEA ZNF311 AZI2 HDAC2 ABCC4 HAUS1 MTHFD2 PSMB1 NOL8 ABCE1 ZNF670 CHD9 TAF1B CYB5R4 ZNF674 ATP5PB GNAI3 MBTPS2 PPP4R3A PPP2R5E ZNF700 RIOX2 H2AC17 GGPS1 HELQ SUCO CENPI NFYB PHC1 PDIK1L FKBP7 SNRPD2 TPR GNPNAT1 TRAPPC8 COMMD6 IFTAP SLC30A5 FUBP3 TIPIN NBPF3 ANP32E YES1 GNG10 SIX1 RNF139 PRIM2 EIF3F ASCC3 KATNBL1 PSMC6 RARS1 SMC6 TSPAN6 DPH2 SPRED1 YME1L1 GINS3 PRPF40A CEP135 RAD51AP1 DPY30 IER3IP1 ZNF141 CLN5 ADSL SH3BP4 OXSM RPL23 NPHP3 UBXN8 DTYMK LIN54 DIS3 MORC4 ZNF134 C18orf21 SLC71A1 DLGAP5 SLC30A6 ZNF92 STT3B COIL SPTLC1 PUS3 ZNF322 GORAB LARP4 ACTL6A HFM1 LIN9 SMARCA5 RACK1 MED20 ZNF227 PPIH MRPL13 DCTN4 MSH3 LPP ROBO1 CETN3 ALG2 HSBP1 MRPL36 MOB1A IDH1 STXBP4 H1-5 RPS3 CDCA4 SIVA1 FYTTD1 KIF4A ZNF486 SEC22A RPS17 BKGD WASL RFWD3 RPS27 KIF2C CPNE3 ARRDC3 ZNF507 XPO1 SRPK1 ITCH BARD1 EXOC8 MEST KLHL15 INTS7 EED POLA1 DNAI4 RPL27 SOCS2 C12orf60 C9orf85 PCM1 G3BP1 ZNF791 ZNF416 ZNF816 MTO1 CNOT7 KRR1 ZNF569 PPIL3 N4BP2 SAAL1 HDIP1 LRCH2 RPL30 ZNF367 MCPH1 KCNT2 ATP7A PPP1CC PRKAG1 VKORC1 H3C3 SOCS6 BET1 CKS1B METTL5 UBL3 RHOQ RAP1B EIF1AX SLC16A1 RAD17 SDE2 KLHDC8A NEDD4 CEP350 NUP37 LRP6 RFX7 PSMD12 BMPR1A HSP90B1 DDX5 RPSA TVP23B REST PNPLA8 EIF2A STAG2 SMNDC1 GEMIN2 THOC1 SYNE2 MALT1 ESF1 CREB1 SRSF3 MMS22L TUBE1 FZD5 ZNF304 ZNF701 ZNF267 MTF2 ARHGAP11A PTBP1 GSPT1 ERCC8 CLPX ZNF677 DPY19L2 ANKRD50 ZBTB21 SNRPG GFPT1 TRIAP1 NR2C1 FNDC3B ARB2A NFYA CTTNBP2NL POLE2 YTHDF2 RPL21 COMMD2 SSBP1 RBM15 SRP72 CCDC50 CTDSPL2 LEPROTL1 ZRANB3 ZBED5 H3-3A UBXN4 PUS7 ZNG1F CNOT6L ZBTB14 ZFP62 MED21 KHDC4 RINT1 MTERF3 VASH2 TEX10 ESCO2 RNF2 HADH PRRX1 DDX47 ZCCHC10 PHIP FAM220A KDELR2 DCAF13 CDK2 SF3B6 CEP192 FAM91A1 TNPO1 RPL6 RPE CLK1 RSBN1 HNRNPK TXNDC9 DDX3X ZNF441 HOOK3 MICU2 CEP162 CDC23 CGRRF1 CASP3 UBR7 ZBTB6 PXYLP1 NUP133 BCL10 NXT1 MSH2 SLAIN2 RPS20 FREM2 SF3B5 SPCS3 TEFM LCORL PMS1 CCDC150 TOMM5 ZFP1 TPT1 KATNA1 ZNF112 ZDHHC20 KIF5B CMPK1 E2F5 ZKSCAN4 ZNF780A POGLUT3 CEP128 RWDD3 CEP76 RPL36A ZNF451 ZNF470 ZNF627 DESI2 NEDD1 ABCB7 FERMT2 FOXO3B UTP18 TMSB15A THG1L ZNF709 RAD18 HNRNPR GOLPH3L XRCC5 ITGB1 LSM12 EIF3E AGPS H3-5 PALLD EZH2 MTREX CCT2 SMARCA1 PLA2G4A ZNF254 UGGT2 SUCLG2 CHST9 DUSP12 AMMECR1 NFE2L2 RPS23 UMPS POLR2H PLEKHF2 TYMS FAM114A2 CENPU MRPL3 EXTL2 MGME1 PHF3 STARD3NL HINT1 RP2 ELOVL5 FCHO2 HAX1 ZNF613 CDC73 ING1 ADK ETAA1 TENT2 TBC1D23 ARF4 ABT1 ANKRD10 TCEAL9 SOWAHC UBE2D2 ZNF433 CNTLN PI4K2B WASHC4 ST7L UBXN2A RIOK1 GMFB TMEM126A SHLD2 ITGA2 CRADD FXR1 CERS5 C8orf48 TXNL1 ICE2 CHURC1 ZNF518A ZNF501 TBC1D15 ZNF302 NFIB RPS21 DYRK1A LSM2 BLOC1S5 ZNF567 MTFR1 MON2 DOCK11 SRSF10 ATP11B WDR12 GPX7 H2AC11 LONRF1 CORO1C HJURP NCK1 SMC3 LYSET MAK16 ZNF614 MCM10 PSMD14 DRC8 CDKN3 KANSL2 IQGAP2 FEM1B ZNF180 THOC2 CCDC90B NAA38 DNAJB4 ZZZ3 ZNF658 WEE1 ABRAXAS1 DRAM2 PTTG1 SRPRB ZNF383 ZNF684 RBIS CEP170 TMED10 MSANTD3 FAM32A NOL11 TMEM106C MTPN NONO POLR2M TTC27 USP15 MCM2 TSEN15 CPSF6 HMGN4 ZNF300 PRR11 BTBD1 CEP95 SS18L2 KCTD15 ELMOD2 ZNF268 ABHD5 CDC25C AGFG1 DDX17 COX16 RMP64 ZWILCH MANF MYNN RDH11 CEP20 ZNF682 MMADHC HELLS DMTF1 ZNF585A CENPE GLO1 PGM3 CDCA8 RSPRY1 TMEM59 GNL2 XRCC4 HNRNPF DTL RPS7 EMG1 TOPBP1 SHCBP1 THAP2 CNN3 XPO4 RBBP7 TRAPPC13 ATRAID E2F7 ZNF432 RDX RBM7 MPZ SLC35B3 ZNF410 FKBP14 SNRPD1 ACLY ABHD13 TMPO SNX4 KIF11 PRRC1 STARD7 PAK1IP1 ARL6IP6 VCF2 ITGA4 ZFYVE16 VPS4B BBS10 RAB5IF CRYZ YIPF6 CHCHD2 GNPAT RPF1 ASPM KLHL28 MAP3K2 KLF3 FNBP1L SMC1A USP6NL ZNF347 CCDC117 PUS10 CASK NIFK DKC1 SEC61B BNIP2 TGFBR1 EML4 TAB2 RRM2 GLIS3 SCAF11 NACA METTL18 PIGY DEGS1 CCDC14 PIGK SELENOT ZMYM1 CIP2A KIF15 GNA13 ACTR6 STRAP HLTF OIP5 ZNF766 YTHDF3 ACADM SKA3 ING3 MYL6 TMEM167B HNRNPC PTAR1 FBXO22 HBP1 YOD1 RUMY2 PRORP METTL9 H2AC12 ATAD5 EEF1B2 SRSF7 RAP1A HMGB2 SYNCRIP RBBP9 PIBF1 PPAT PHF14 RANBP9 TIMM9 LOX SAMTOR GPN3 SLC35A1 RPA3 TRDMT1 DDX52 ALG6 CDC42 FBXO4 RTRAF EIF2S1 SCAF8 MCM4 DENND6A ODC1 DNAJC10 ZNF823 NUDCD1 RPS19 SRRD GEN1 IQCB1 PHB1 RBBP8 SCYL2 MED13 SNIP1 NOTCH2 PRPF4 SFPQ PSMC2 RPL31 CNPY2 MRPL47 CMTM6 MED17 SERP1 LIMA1 AFDN ZNF558 H2AC13 IRAK4 EIF4EBP1 MED14 UIMC1 IQGAP1 POLG2 NAB1 NFXL1 ZEB1 SLC39A9 RFC3 ZNF644 DUS4L CDK12 POLR1B PRIM1 ALG10B RPS8 TMEM167A SRSF6 ALKBH8 METTL4 TMEM267 PPM1D IPO7 RIF1 LSM14A ZBTB41 SLC44A1 PELI1 RRP1B RNGTT PSMG2 BRCA1 GOLGA5 ARID2 ZPR1 NCBP1 SPAST FAM111B TIGD2 PARPBP RAP2C ZNF22 ZNF283 GART ATP6V0A2 MTNAP1 PDGFC HSPA13 PCNX4 SMAD5 WDR36 PNPT1 DHX9 LARP7 DDX21 MPLKIP GDAP2 ATP11C HSPA14 ATP6V1G1 PAIP2 SHPRH MIER3 ZFX ZMYM5 ZBED8L ADO MSR1 HMGN2 UBE2A TAF5 PIGF MRPS14 RRN3 NXT2 PLEKHA8 SAP30 SINHCAF PDCL KIF20B RPL22L1 GXYLT1 G2E3 ARL13B ZNF761 MRPL30 ZNF649 RPF2 UBA2 NUP107 ITGB3BP ZNF581 ARPC5 NUP155 QRSL1 TCAIM KIAA0586 RPS11 ZNF845 ENY2 YAE1 BUB1 METAP2 LNPK EEF1A1 PDS5A BORA SEC63 RPL26 IPO5 CLTC ARF6 PNN ARFIP1 ZNF552 CEP44 MORC3 TIA1 TIPRL RPS24 HADHB MCM8 ZNF443 CD2AP RPS5 NRAS LMNB1 MIMS1 HAUS6 TAGLN2 USP42 LSM5 SAR1A NUP54 ZNF24 PCNA MTFR2 BCLAF1 UBTD2 UBQLN1 RTKN2 CLIC4 KIF14 NIPSNAP3A AP1S2 NUP42 ECT2 PDE12 VEZF1 CTPS2 CLDN12 TSLIG1 MTMR2 ZNF20 BCLAF3 CUL3 SP3 SRFBP1 PAICS TAX1BP1 MEMO1 COPS2 UBA3 DONSON IDE MTR MED23 TMA16 ZSCAN23 HAUS3 PGK1 SOCS4 RPS27A WDR35 NAA15 JAG1 USPL1 ZNF354A WDR3 ECM2 NR3C1 SLF1 NOP58 P2RY1 ZNF45 ZFP37 RWDD4 RPL18A RBMX CEPT1 ZIK1 LRRCC1 FBXO11 PRP4K LYSMD3 NUP88 TET2 LCLAT1 AK2 TRIP11 SLC25A40 PCLAF ZNF532 MAD2L2 RPS18 ZNF502 ZNF334 PEX3 NUP58 TMX3 ANTXR1 CENPF GNG12 TMEM170A SLC30A7 WRN C1GALT1C1 PDIA6 TUBA1C BACH1 HAT1 ZBED4 SMAD1 EIF3J INTS8 DDX59 ZNF93 ZNF654 TET1 TMEM87A FKTN DPY19L1 P4HA1 TMEM45A SNRNP40 IFT52 NKAPD1 SLC26A2 ETFA TMX1 TM9SF3 HNRNPA0 MFN1 ZBTB1 NUP160 SEPTIN10 PARP11 TMEM14C THAP6 TMEM39A NBPF15 ZNF506 PCOLCE2 BOD1 UTP15 NAA50 ZNF146 SMAD2 RPIA RPL41 PIGN RACGAP1 NOL10 DERA SENP7 CDC7 GMCL1 BIRC5 NAE1 FBL GMCL2 NEMP1 MMGT1 RPL13A DERL1 RPL9 POLQ TANC1 PTGES3 ZNF439 GABPA TATDN1 RFC5 RNF13 PCNP NUDCD2 RAB1A NEIL3 CNOT10 SOAT1 KHDRBS1 PHF5A TENT5A NUP50 ACBD3 POC1B AFAP1L1 RWDD1 GOLT1B LRRC40 SREK1IP1 TPP2 AHCY YWHAQ NUP35 ZNF566 YBX1 PARP4 ERP44 ZNF891 KPNA2 RPS15A CCDC138 MED28 DEPDC1B CMTR2 DCP2 CEP83 ZNF639 BTG1 TIGD7 RIT1 PRC1 ERI1 DR1 SPIN4 PTBP3 ERI2 MARCHF7 UBE2N PLRG1 RCN2 GGH MOB4 RPS9 ALG5 TSEN34 ZFAND6 ZNF394 PSMA3 PPIP5K2 LYPLA1 SNX7 RIC1 EEF1D OSBPL11 PBRM1 CUL4A CHEK2 HEATR5A NT5C3A TEX30 CEBPZ TPRKB GTF2B B3GALNT1 RAD23B ANAPC4 ZNF559 YY1 SOX4 RPL12 CCDC18 SP1 ANKRD28 PTPN12 SPTSSA SPDL1 TTC21B TMEM68 TOP2A CDV3 VAMP7 BZW2 NSA2 BIRC6 TFAM CDCA2 ZWINT TMEM168 MRE11 PRKCI PRTG METTL23 ADH5 RIOK2 PEX2 HMMR ZNF28 HYCC1 PPP6C KRCC1 GNG5 POGLUT1 TPD52L2 NUDT1 ARL5B EDEM3 HNRNPAB USP3 CCDC82 USP37 MAPK1IP1L PPP4R2 NOP10 ZNF587B DHX36 MRPS18C TMEM161B ATG3 ZBTB5 SMC4 CCNT2 SLC25A46 ADAM17 CKLF SH3D19 ZBTB33 IPO11 IGF2BP3 CEP120 VCPIP1 PGGT1B CNOT2 DENND4C WDR89 ODR4 SMIM19 MARCKS NCKAP1 FIRRM TMED7 TARS1 OTUD4 PPP2R3C MEX3C AGPAT5 ZNF585B UBA6 PRMT9 SGO1 ZNF292 SRBD1 KLHL7 URB2 HAUS2 USP48 SNX18 CUL4B RAD51 PRKD1 NFIL3 THAP9 UBR5 FANCC GTF2F2 MIER1 ZNF266 MCM6 RIMOC1 LDAH ZNF12 OMA1 ZNF235 LSM3 LYRM2 PRXL2C BTG3 PCDH17 TMEM263 ZNF222 GPR160 C6orf62 CCT4 ZNF256 BCHE MIS12 TIMCC RCOR1 ALG14 MAPKAPK5 ETF1 RNFT1 LBR NDUFS4 VTA1 RFC1 TCEA1 TRAPPC11 LMAN1 PNO1 MRPL11 CTNNAL1 RPL34 SLC25A24 BRWD3 IRF2BP2 PM20D2 RBM33 INTS13 HIPK1 ATAD2 DBF4 TBL1XR1 E2F6 TTC17 CPSF3 WDR26 TFB2M TOR1AIP1 LSM7 PUM2 RBM18 PCDH18 ZXDA AURKA STMP1 NIPSNAP2 GTSE1 FANCI XPR1 TMEM230 KDM2B POT1 FERRY3 SEMA5A DYNC2LI1 TPM4 GINS2 SENP1 SHQ1 SMARCC1 MYC MRPL40 UBE2C ZNF449 PRELID3B KIF18A CAAP1 ELP2 GBE1 NAP1L1 PRPF39 ETFRF1 SLC35F5 GPBP1 BTF3 RB1 PROS1 BRCA2 TBC1D32 THAP11 RPL29 SNX3 OSBPL9 MRPS23 RTCA STAM2 ZNF77 DTWD1 PRPS2 NEK4 ZNF615 XRN1 CRISPLD1 VMA21 TNFRSF19 EEF1G IPO8 MRPL9 ACTR3 HIF1A BZW1 ERO1A FBXO8 TP53 H3C2 ZNF263 SLC4A5 TRNT1 RALA PCBP2 TDG WIPF1 HNRNPA3 PROSER1 SH3GLB1 GPATCH2 CENPK ZNF776 B2M TGDS USP16 CCNC ZFP36L2 SP4 LIMS1 MFSD1 SLC35A3 NIF3L1 LRRC58 C2orf76 CBLL1 CDC5L ZNF655 ARL16 PAPOLA SET PRIMPOL MBTD1 KTN1 MED4 SNX2 GRPEL2 C18orf54 TRMT13 MYCBP ZCCHC7 CDK1 PSMA4 BFAR KIAA1586 RRAS2 MIOS CCZ1 SUZ12 ADAM10 ZFP30 ZNF85 PPIL1 H3-3B TAF1 CCNA2 TBCE SKIL LRR1 DPH3 PRMT5 HMGXB4 FUNDC2 SIKE1 COMMD10 SEC24A PPP1R8 TMEM38B ZBTB35 ATP13A3 MAP3K1 ZNF148 TMTC3 WDCP MAGT1 KIF23 PACC1 DDIAS RRP15 ASNSD1 NCAPH ZBTB2 TRAIP RGL2 PLGRKT VRK1 PIK3CA AEBP2 BIVM RPLP0 THAP10 RPAP3 SNRPB2 SPPL2A DHX40 CDKN2AIP TRMT5 TMEM106B SRP9 GMPS RLF USP14 ZNF606 PRKD3 NHLRC2 ECHDC1 LAMTOR3 TMEM260 THAP5 C8orf76 BNIP3L RPL39 SMIM15 ZNF207 BUB3 CENPH CDK8 RPLP1 BIRC2 PFDN5 MTBP TMED5 AIMP1 NIP7 ZBTB10 GOLGA7 ZNF440 TFRC CRLS1 DYNC1I2 RPE65 NAA16 FBXL4 CD164 THAP12 SMIM20 EXOC5 RO60 HMGB1 CBX3 SOS1 ATP1B3 DPY19L4 COL4A1 FBXO28 ABCD3 IFT81 ILF2 ZBED8 KDM6A MAGOHB PNRC2 IVNS1ABP PGM2 DCLRE1B ANO6 PPA2 SMCHD1 DCTPP1 SF3B1 CRNKL1 TRIM13 COA4 LMBR1 NMD3 SNX14 DNAJC3 HSPE1-MOB4 SIAH1 MBNL1 VBP1 KYAT3 MLH1 SS18 CENPM NUS1 EIF2B2 ARMC1 ZNF844 BLZF1 ARL5A ABCB10 IKBIP CENPQ SEL1L EEA1 CHD1 DENND1B HDAC9 MAD2L1 ZNF790 ZNF525 UTP14C STXBP3 PPT1 RPL17 COPS8 POC5 ARMCX2 TRMT11 CENPL ELK4 AP3M1 URI1 SLC39A6 ADAM9 RPS27L ZNF121 ESCO1 ZNF461 XRN2 ZNG1E TWSG1 PLOD2 COP1 ZNF26 TRAM1 RBAK TSNAX COG5 TP53INP1 SEC24B C6orf120 USP38 GNB4 DCAF10 CBFB TEX9 FIGNL1 SUPT20H TRIM4 PURB GLIPR2 TASOR RAB3GAP2 BPNT2 MSH6 OSTM1 NUF2 ZNF572 VPS37A DPH5 CKS2 RBM12B CEP55 MMP16 SSR3 CSNK1A1 NUFIP2 FNDC3A ZC3H15 ZNF563 EGLN1 FAM111A LAPTM4B ZNF84 STK17A ZNF426 ALG10 ZNF281 ZNF83 NR4A3 RAB8B RARS2 AGBL3 PIMREG CPAP ASF1A AFG2B GABPB1 CWC22 ERH RPL10L GLRX3 UBA5 COPB1 SNX16 TTK MRPS22 SPC25 KLHL20 DUSP11 TMOD3 SCRN3 NUFIP1 CCNB1 EXOSC8 MND1 UBE2E1 OBI1 PAK2 RPL11 SRSF9 DNAAF2 TRMT10A RAP2A PIGM ZNF260 YIPF4 MBNL3 RFXAP RAD1 PRKRA GINS1 POC1B-GALNT4 H4C11 UBE2Q2 RUMY4 EEF1E1 C5orf15 RBM34 ZNF721 H4C3 TMEM67 ZNRF2 SASS6 COG6 ZNF442 NSL1 SCFD1 PRDX4 KBTBD2 CNOT8 DIMT1 UQCR11 GNL3 HAPSTR1 SMC2 ZNF90 SLC71A2 HACL1 TASOR2 EIF4G2 NPM1 SMC5 DNTTIP2 PDCD10 TIAL1 TMEM126B PUS7L ZNF14 FANCD2 MAP3K7 PAG1 CD58 ZNG1B SEPHS1 ZC3HAV1 CEP57L1 ZNF596 COMMD8 ANKRD13C POLR3F SSR2 HCFC2 MCEE SEC23IP FBXO5 GSTCD CLP1 SYPL1 TMEM218 ZNF197 C5orf34 GLT8D1 ANXA1 KPNA3 HIBADH OSTC PCMTD2 GTF2E1 RRM1 ARFGAP3 ZNF253 SOS2 TMF1 TRIP12 IREB2 RAD21 ATF7 GFM1 DCPH1 VPS25 S100PBP SRSF11 ZC3H12C PPP2CA PUM3 CHTOP FBXO30 TMEM33 ANAPC13 ZNF117 CCT6A PWP1 VPS54 ZNF595 NCAPG LTV1 RSL24D1 POLR2K PHTF2 ARRDC4 CCNE2 FOXN2 PPP1CB RUMY1 POLK VAPA TMEM116 SLC38A6 CHUK RAB23 SMARCAD1 CCND2 PDCD2 ACAP2 ARFGEF1 RND3 BCL2L11 NFATC3 MOSPD1 IFT25 TRA2B HNRNPU DBR1 HNRNPLL PGAP1 KPNA4 TBCA RIOK3 TWF1 ZNF184 FAM8A1 CAPN2 ANP32B ZNF678 ZNF286A MIS18A TAF9 GEMIN6 HMGN1 IARS2 ZNF17 STK3 NOC3L GALNT1 CENPW LIMD1 RPL35A API5 RPS10 DTX3L RC3H1 EIF4E2 CD44 TMED2 TMEM181 RECQL NVL SLC33A1 MRPS35 CKAP2L SNRNP48 PTPN2 PTP4A1 CSNK1G3 NSMCE2 ZNF800 ITPRID2 SUV39H2 PPIL4 PSME4 TSN BRIX1 CDC50A RAB14 WDFY1 FRMD6 LTN1 IMPACT DDX18 TOMM70 MRPL42 RBM39 POLR1F PAIP1 EPRS1 SCML1 KLF10 PLP2 FNTA ATG12 OTUD6B PSMA2 CNIH4 PRMT6 TIMM8B RNF138 ZNF181 TMEM64 TXNDC12 GTF2A2 ZNF624 CASP8AP2 CILK1 AIDA BAK1 NUP205 TXN ETV1 UBE2J1 ZNF571 PIGA DPM1 COL9A1 SLC38A2 ATAD2B COL5A2 WDR43 NDUFB3 TAF12 SUMO2 ETS1 C3orf38 MTX3 CGGBP1 TTC14 ZNF484 SDCBP ZNF724 ZNF675 MIB1 GTF2H2 PBK RMI1 ZNF230 ZNF143 ZNF43 OSBPL8 IFT20 CAPN7 SCP2 MRPL15 GPN1 H2AZ1 POGLUT2 CEP57 RBM3 PRKAA1 ZNF599 TMEM182 NECAP2 TRIM24 ZNF765 NUP43 VIM NRDC CPSF2 CFAP97 RBM22 SEC24D RAD54B PALB2 NSMAF CSE1L NIN EXOSC3 TMEM209 TAF1A RAB10 SRP54 RFC4 RPP40 PACRGL CEP43 ORC5 WDR41 SEC11A PHF6 UXT CALU SNAPC1 SNX6 MRPL32 CHMP5 CNIH1 SMURF2 STYX RPL26L1 ENAH ZNF561 NUP153 C5orf24 BTF3L4 THAP1 KNSTRN DNA2 ZNF420 CDC20 HACE1 COQ5 TCF12 AJUBA ATF1 LRRC42 ZNF460 FAM120A SARNP NUSAP1 KCTD20 RPAP2 TMSB15B SENP6 TROAP MFAP3 FANCM DEPDC1 RPS2 CAPZA2 PLK4 PPP4R1 ARL4A CDCA7 UNK GTF3A NEK2 DIAPH3 ZNF100 SSR1 CCDC102B IFI44 VMP1 ZNF510 CEP152 GTPBP10 ISY1 KANSL1L ANAPC10 DYNLT1 ZNG1A RPS6KB1 RCC1 FBXL3 ZNF140 HSPD1 PHLDA1 EFNA1 AGO3 MLF1 PPP4R3B ABITRAM CENPN DAD1 CCDC126 CIAO2A TAF2 WARS2 ZNF555 GTF3C3 APH1A ZNF431 C4orf46 DPY19L3 ZNF107 RYK CCT5 WDHD1 CDCA3 KCTD3 TMEM123 CCDC167 KLHL8 RPL5 FPGT PCGF6 RPL7 DSCC1 NDC1 NGLY1 AP3S1 EXO1 RMDN1 ZNF600 LZIC NSUN4 PDSS2 CNOT1 EIF4E CHSY1 RPS3A SPICE1 RPS14 U2SURP HS2ST1 ZNF548 CLNS1A SIAH2 ZNF660 ZNF468 RPL35 FANCB ZMPSTE24 GPR180 CHCHD3 TRIM27 ZNF626 TAOK1 TAF9B CYFIP1 HNRNPA1 COPS4 RNF168 KIAA1143 KNL1 DDX50 GAB1 CLIC1 CRY1 RBM27 ZNF568 RBBP4 POLR1H UTP3 PYROXD1 GPALPP1 SLC39A1 BUB1B JKAMP MTDH FBXO45 GOPC CEP78 CDC6 HDHD5 BTAF1 UBE3A TAF11
Column: elife-98152-supp5.xlsx-Brain_Correlation-Ivy_GAP_GBM

Genes (275): TRIM28 NOP16 DDX47 POLR3A SUPT16H PNO1 DDX21 NUDT21 PSMD2 RSL1D1 RRP12 IGF2BP1 LARP7 SNRPF POLR1A YWHAG TCOF1 KRR1 MRPS9 NOP56 SRSF2 SLC25A13 MSH6 VCP RRP1 SSB EIF4A3 LUC7L3 GNL2 CCT6A HNRNPM NOC2L RPL36A CCT3 U2AF2 LUC7L MRTO4 RFC2 RPS26 MYH9 RPS27A CAD MRPL11 ACTN1 HNRNPD ZNF207 ILF3 YWHAQ SRRT NAT10 PPP2R2A POLR2E CSE1L RPS21 SRPK1 POLR1C PYCR1 HSD17B10 HSPA9 PABPC4 PNPT1 DRG1 TSR1 MRPS15 YWHAB ACTB SYNCRIP SLC16A1 U2SURP CKMT1A RBM14 MRPS22 MYBBP1A EIF3M RPL27 NME2 SF3A1 AHCY DDX54 LBR CCT4 GEMIN5 DDX23 RRP1B SSRP1 YWHAH RPS2 PNN EIF2S3 WDR36 PPM1G DHX15 PTBP1 NOP58 DDX31 BUB3 BYSL PPAN G3BP2 PRPF3 ACLY FTSJ3 DHX9 PGAM5 SET USP39 WDR77 C1QBP EIF2S2 TCP1 MRPL15 IMMT BCAS2 GNL3 EIF3H ATAD3A EIF3B FARSB MAT2A CDK4 MRPS23 ZC3HAV1 RPL17 SERBP1 HSPA4 PRPF4 LARP4 DHX29 SLC25A5 PRRC2C SRRM1 IMPDH2 GTF3C5 YTHDF2 RPF2 LTV1 HAT1 RPS5 FLNA USP10 SNRPN HNRNPA2B1 IPO7 MRPS28 SLC25A22 HNRNPAB RPL14 FBL RPS13 LARP1 NSUN2 EIF3A SRSF6 SMC3 ZNF326 SMARCA5 PSMC6 YBX1 MCM5 ASCC3 MCM3 TSLIG3A PRPF19 NPM1 TRAP1 SMC2 EBNA1BP2 RPS28 TUFM EIF3G HSPD1 HNRNPK PRDX3 XRCC5 BOP1 XRCC6 ABCF1 PRMT5 NOLC1 MTHFD2 PRPF31 SRSF1 CCT7 MRPS7 PARP1 ADAR PLRG1 RCC2 PHGDH SF3A3 CAPZB BCLAF1 RUVBL1 CCT8 THRAP3 EIF5B RPS10 EIF4G1 NOM1 HNRNPF PSIP1 PRDX4 EXOSC1 DKC1 HNRNPU EIF2S1 POP1 KPNA2 PRKDC SSBP1 LRPPRC LYAR XRN2 YTHDC2 PHB2 SNRPA1 EIF2A PDCD11 ANAPC1 SNRPD2 ILF2 MCCC2 USP7 VDAC1 PAICS RANBP2 GRWD1 MRPS31 HNRNPC SRSF3 SART3 USP9X HNRNPL GRSF1 RAN SRSF7 GTPBP4 RIOK1 NCBP1 MDN1 RRS1 RPS16 NUCLEOLIN RANGAP1 RARS1 SF3B3 TRA2B DDX27 PSMD3 PRMT1 NME1-NME2 DHX37 PWP1 PTCD3 SNRNP70 KARS1 TJP1 SNRNP40 MRPS2 PLS3 PELP1 TOP1 G3BP1 RRP15 DDX1 CCT2 EFTUD2 RBM28 MRPS35 STRAP DDX18 RFC4 HSPA8 NOP2 MRPS5
Column: elife-98152-supp5.xlsx-Brain_Correlation-Pluripotency_Cortecon

Genes (194): YTHDC2 ZC3HAV1 HNRNPR ARCN1 DDX1 SNW1 GNL2 GEMIN5 MRPS23 DHX15 MRPL15 SMARCA5 PLS3 MRPL11 CAND1 RPL27 YTHDF3 THOC2 RPS2 EXOSC1 KHDRBS1 EIF3A XRCC5 CDC5L DRG1 RPS21 RFC1 RPL36A PAICS DDX21 MRPS5 NOLC1 SYNCRIP DDX47 SRPK1 RPS10 MRPS35 CAPRIN1 DDX3X RPS24 USP39 DDX23 RANBP2 YBX1 NUCLEOLIN DHX29 HNRNPD CCT7 USP9X U2SURP PPM1G ASCC3 HAT1 HSPD1 LRPPRC IQGAP1 HNRNPF PNO1 EIF3E RSL1D1 SNRNP40 HSPA4 FXR1 MTHFD2 ILF2 USP7 PRDX4 WDR36 PRMT5 RFC2 SSBP1 PLRG1 EIF2S1 RBM39 NUDT21 CEP170 SF3B1 NUFIP2 SEC63 DHX36 DEK RRP15 TSLIG3A YWHAQ EFTUD2 COPS2 TNPO1 DHX9 SCAF11 XRN2 EIF4A3 DDX18 MSH6 SLC16A1 KPNA2 RIOK1 PTBP1 PTCD3 SMC2 LBR MTDH MCM3 SRSF3 PPP2R2A PHF6 TOP1 NAP1L1 KARS1 SF3B3 DKC1 MRPS9 BUB3 STRAP CSE1L HNRNPAB RRP1B ABCF1 ACLY USP10 EIF3M CPSF6 PSMC6 FBL HSPA9 COPB2 RPF2 HNRNPK RPS27A G3BP1 ZNF207 PARP1 PRPF4 SSR1 SNRPD2 RBM28 PRKDC VCP CAPZA1 LARP7 CCT4 SRSF6 DARS1 COPS4 EPRS1 UPF3B NOP58 YTHDF2 KRR1 BCLAF1 PABPC4 DDX50 LTV1 NCBP1 MRPS22 HNRNPC HNRNPU SF3A3 IPO7 HNRNPA2B1 CCT2 MCCC2 MDN1 FLNA GTF3C3 PNN TAOK1 SRSF7 PNPT1 RARS1 PSIP1 CSDE1 SUPT16H TRA2B EIF2A RPS5 SET CCT6A LARP4 SSB PDIA6 RFC4 CCT3 THRAP3 PWP1 EIF5B SMC3 GNL3 KTN1 NPM1 AHCY EIF3H ZNF326 RPL17 RPL15
Column: elife-98152-supp5.xlsx-Brain_Correlation-Two_or_more_analyses; elife-98152-supp5.xlsx-Summary-PROTEIN

Genes (67): HAT1 EIF4A3 SEC63 NOP58 SCAF11 XRN2 NCBP1 DDX18 TNPO1 SRSF3 CSE1L HNRNPU HSPD1 EPRS1 SMARCA5 SMC3 PNPT1 GNL2 PLRG1 DKC1 WDR36 BCLAF1 ZC3HAV1 G3BP1 TRA2B LTV1 LARP4 KTN1 DHX15 ASCC3 DDX1 MTDH RFC1 EIF2S1 CCT2 NUCLEOLIN DDX21 PRPF4 SRSF7 THOC2 SUPT16H SET NUDT21 MSH6 PRKDC DARS1 RRP15 RARS1 PWP1 CDC5L THRAP3 RRP1B DHX9 XRCC5 PARP1 DDX47 KHDRBS1 LARP7 SMC2 SYNCRIP BUB3 RIOK1 CCT4 EIF3A COPS2 YTHDF2 SLC16A1
Column: elife-98152-supp5.xlsx-Brain_Correlation-Three_or_more_analyses

Paper: PMC11820137 (part 3 of 9)
